Paper: PMC10764518
Gene lists read by software from the paper's tables and supplementary files (Rummagene). Names were converted to human gene symbols, whatever the organism studied; row order is not kept.

Column: 405_2023_Article_8213.nxml--Genes
Caption: chemokine receptors (Fig. 5D, E). The expression of immune-checkpoints, including CD274, CTLA4, HAVCR2, LAG3, PDCD**1**  SLA2 co-expressed with immune-checkpointsCD274CTLA4HAVCR2LAG3PDCD1PDCD1LG2TIGITSIGLEC15
Genes (8): PDCD1, CD274, LAG3, SIGLEC15, CTLA4, TIGIT, HAVCR2, PDCD1LG2
